Gene lists read by software from the paper's tables and supplementary files (Rummagene). Names were converted to human gene symbols, whatever the organism studied; row order is not kept.

Genes (866): TOPORS, SKP2, WNT3A, HMGA1, CTNNB1, ARG1, BUB1B, AKT3, CDC23, STK4, NRTN, CDK7, GNB1, PTTG1, MAPK3, HOXB7, RASGRP1, PRKCB, ALPL, HES1, RPTOR, BRCA1, ERBB3, IKBKE, VIM, STK3, NF1, CDC25C, RAD50, DLG1, LPAR3, SYK, DVL2, NSD2, DRD2, ERBB2, ATXN10, NME1, FRS2, MAP2K6, FGFR3, DNMT3A, KMT2D, TBK1, STIL, ANKH, KDM2B, IRS1, NPM1, NOX4, NR3C1, YBX1, LEF1, VIL1, GTF2H1, TBX5, XIAP, FAF1, EEF2K, HDAC4, LPL, SALL4, KRT8, FLT3, P2RY11, CRIPTO, MECP2, GRPR, DVL1, RXRA, STAT1, FGF5, RASGEF1B, MST1, CRTC2, DDX3X, RPA2, CEBPB, DRD3, SSTR1, TPR, ADRA2B, KIZ, CDK5, BAG3, FFAR4, WEE1, RBBP8, NCOA2, RAP1GAP, FGF3, ESPL1, F9, BARD1, RAP1GDS1, FOXM1, UGT1A4, KAT7, GPR132, CDC25B, PKMYT1, CSNK2A1, PRKCI, SNCA, GPR183, SIRT1, NUF2, DAPK1, TBX2, KDM4B, CEP250, S1PR3, MMP13, DRD5, PIK3R2, NPFFR1, PPP1R8, MDM4, CLSPN, F2RL2, NRAS, ACVR2A, RAB23, MYH1, PIK3C3, NFAT5, SPRY4, HTR6, RRM1, FBN1, TTL, ROS1, MMP3, DIABLO, CHRM5, DUSP22, ARRB2, IRF1, ELN, TACR1, PTEN, RNF34, FADD, MAPK10, MSH6, IL5RA, SREBF1, GRK5, SMOC1, RASSF1, EIF3E, DDX5, SH2B1, DDB1, HRH1, MYF5, HTR1E, SMARCA4, SOCS2, ADAM9, GNAQ, MUTYH, EDNRA, PRKCG, CYCS, NCOA3, E2F1, PARD3, H3C1, GFAP, F12, GLIS2, ADORA2B, TLK1, TSC22D3, PRKCA, ADRA2C, NR1I2, ADCY10, PJA1, UBC, NEK11, ADORA1, MAP3K8, USP16, PTAFR, CTBP1, BRCA2, ASXL1, PRKD1, SPHK1, P2RY14, MSTN, CYP7B1, STAT3, AFP, NFE2L2, CYP1A1, F2R, ABRAXAS1, UBE2A, MYBBP1A, FAM107A, P2RY10, TEAD1, GNA14, OXGR1, GDF11, AR, PTCH2, GATA4, SNAI1, C1RL, FEN1, PCK2, HOXB4, FANCD2, AKT1, EZH2, MME, LCN2, MAPKAPK2, IGFBP1, HSP90AB1, APLP2, SLC2A2, TBL1XR1, GRB2, NFKB2, GTSE1, ADRA1B, UHRF1, MCM6, IGF1R, IREB2, EGFR, STMN1, BUB3, DACT3, YWHAQ, POR, CDCA3, MYBL2, EIF2AK2, MAPK9, F2, E2F3, ASPM, FBLN5, UBA1, TLR3, PC, ETS2, DISP1, HLF, CCNA2, GNAL, ADORA2A, MCM2, ADRB2, BUB1, GNA11, CFI, ZC3HC1, UBR2, VEGFB, BCL2, PPM1D, RAD9A, GOLGA2, RACGAP1, CDX1, CEP55, ANAPC7, KLKB1, PPP3CB, F2RL3, FGF2, WWC1, ANGPT4, HTR2B, SEPTIN7, CENPE, TGFB1, TP73, MASTL, GTF2H2, KNL1, CDH1, KLF9, CHI3L1, ARHGAP11A, CDC27, AGRP, AKR1C2, PPP2R1A, KCNB1, UHMK1, FOXC2, NEK2, LPAR2, NANOG, DDB2, ING1, SYN3, EGR1, NFKB1, NUP98, LRBA, DMTF1, MAPK6, ANGPTL1, GPR37, SPAG5, TRIM24, UGT1A1, HP, HSF1, ING2, PPP1CC, LPAR6, ALDOB, SOD2, MT1G, HIP1, CDK5RAP2, SP3, ZBTB16, MEN1, GREB1, H2BC3, DLX5, CENPU, MAFA, ERG, NSUN2, KIF11, NCOA4, CUX1, P2RY6, P2RY12, APOE, MCM10, PPP3CA, STAT5A, MAPK8, ARNT, NAT1, MAP4, PKN1, SRI, PTPRE, ATM, NEB, DAB2IP, ZEB1, RNASEL, EXO1, TERF1, TMPRSS2, ORC1, SDCBP, PPP2CA, HNF1B, CSNK1A1, KRT18, CETN2, EIF4EBP1, G6PC1, KLK3, EPS15, PRODH, RUNX1, TP53, SCN10A, NMBR, CDK8, PROX1, DVL3, FOXO3, FOXO4, STIM1, NCOR2, DCTN1, SH3BP1, HDAC9, CYP2B6, RANGAP1, ZDHHC5, NUP50, AIP, MYOD1, RPS6KA3, CP, NUSAP1, MAD2L1, CENPF, UBE2C, TNFSF11, GADD45A, SHH, BBC3, KIF2B, NMUR2, PGR, CDK6, RBL1, CDC6, ACOX1, PCK1, PINK1, GALR3, HNF4A, PRKACA, APOC3, HNF4G, CYSLTR2, TFF1, HDAC1, MCPH1, SERPINC1, LATS2, HDAC3, RB1, OTC, RAN, DRD4, BTRC, SPDEF, BORA, FANCG, CREB1, NKX3-1, GADD45B, DRAM2, GNRH1, TEK, HTR7, GNAZ, PTPRA, RAB5B, TFDP1, MARK3, NODAL, MC5R, HTR2A, LRP1, CYP2C9, NFKBIA, MSH2, CCNE1, CSNK2B, NPY, PTPN1, PML, CCNB1, MTNR1B, ISYNA1, PDX1, MAD1L1, MUC4, PIK3C2A, NINL, GPX1, USP6, PTPN2, COX4I1, CDR2, MMP9, FGF17, NKD1, ANG, CCND1, HTR4, HDAC5, PRC1, MRGPRX1, PTHLH, CLK3, MCL1, CLDN2, BMP2, CHMP4C, HLX, MOV10, HGF, EXTL1, TRIM59, JUN, CNOT3, DHFR, GDNF, GDF2, VDR, PRKAA1, HCRTR1, TRAF6, MCM4, LCAT, HOXA9, POMC, SMARCB1, MAPK13, FBXO5, PPARGC1A, MAPRE3, HSP90AA1, TTK, CLIP1, PDPK1, EEF1D, PTCH1, FOXK2, RPS3, SNAI2, AURKB, ZFHX3, MYOG, FBXW7, CAMK4, KIF2C, APC, SCN11A, PRDX1, ETS1, HHIP, CD2AP, CENPA, MYC, CSNK1A1L, MBD3, OPTN, SALL2, NSFL1C, SFN, UBR1, LMNA, CSNK1D, POLA1, PIM2, BMI1, FABP4, BIRC5, BAALC, AURKA, NDE1, GAD1, ECT2, MAPK14, HMGA2, PLCB1, LPAR5, INCENP, ABL1, NCOA1, RAC1, MCM3, MAPK1, CDO1, FANCE, FHL2, PCM1, RORC, SIRT2, NDC80, HCRTR2, AKR1C3, SRCAP, S100A4, HRH2, LPAR4, KAT5, P2RY4, HHAT, HES6, IGF1, FHIT, BLM, CDC20, NBR1, LCK, PKM, TGFA, NUMA1, FST, PPP3CC, CAMK2B, HOXB13, RPL5, GLI2, IL32, DBP, SCN8A, CNR1, DRD1, TBX3, FKBP4, APOA1, SNCB, ESCO1, SQSTM1, UTS2R, BAG1, POU4F2, SIN3A, CCNB2, NFIL3, DNMT1, LEPR, ESR1, DSN1, CYP7A1, UGT2B7, STAT6, WASL, SP1, GSK3B, ERCC6L, EP300, RELN, RPA1, MPO, S1PR2, ELF4, BRSK1, SRC, E2F2, AKT2, NR1I3, LATS1, NR5A1, HAPLN1, RAD51, TK1, IL17A, TYMS, CDKN1A, INSR, FGF18, HBA1, TWIST2, SREBF2, PALB2, RHOA, LGALS1, PLEKHG6, FANCI, RUNX2, CASP8, MST1R, BMP7, POU5F1, BTG1, AHR, UIMC1, HBB, CDK1, ANGPT1, NFATC2, ZNF318, PCNA, MRGPRX2, MMP7, CDKN1B, SIRT5, POU4F1, PLEC, UCN, HNF1A, CTNND2, OPRM1, F2RL1, MBD2, GPR35, RAB1A, YY1, HSPA9, TOP2A, MPLKIP, RPS6KA1, SLC27A2, CKAP2, MAP2K1, CEBPA, GABARAPL1, STK11, DICER1, SPP1, FGF1, MAP9, TNFRSF17, RRM2, RELA, SAMHD1, MTNR1A, TRIM27, CDX2, PLK3, LBR, CPT1B, HOXA10, P2RY1, KHDRBS1, ACVR1B, COX5B, CDC14B, LEP, ITPKA, HTR2C, SUFU, CASP9, DES, PRKN, SLC16A3, RAF1, FER, C1R, SGO1, CAV3, SCN5A, HIC1, PRKCE, MC3R, ANAPC1, CASP3, LIG1, CDK2, ECSIT, CDKN3, CDCA8, SMO, HAMP, GFRA1, PSIP1, KDM6A, RPS6KB1, ENPP1, PIN1, ATR, DUSP9, NUDC, ABCG2, IKBKB, AKR1C4, REL, FGFR2, PBK, PPARG, HPX, GPR119, BAG5, ABCA1, JAK2, TRPV4, PPP2CB, KNSTRN, MCM7, PLIN1, CDK4, RANBP2, KMT5A, YAP1, PAK1, MDM2, SCN1A, G6PD, ZBTB7A, TPT1, TWIST1, PPP1CA, TIMP2, PON1, GPSM2, CYP3A4, LMNB1, FGF10, IRF3, NFIB, ATF5, TSC1, NRF1, F11, MIPOL1, MELK, EVI5, FGF6, APOA5, HTR1B, GNAS, ESR2, BHMT, PINX1, NDN, CNR2, SOX4, SCN9A, BRIP1, GPR84, SLC2A4, PMAIP1, PLK1, RAD18, DNMT3B, RECQL4, DIAPH2, PIK3R1, SERPINB5, PTGER3, INHBA, OPRK1, CDC25A, CDKN2A, KIF22, SHC1, RSAD2, ESRRA, RET, CHEK1, FOXO1, ERF, HTR1D, POLH, FGF4, EPCAM, TNFRSF11A, STOML2, MC4R, ANGPT2, ADRA2A, PRKCD, CYP2E1, NPFFR2, CDC16, FOXA1, GHSR, RPL11, MAVS, PITPNM1, ARG2, MYH2, GSTA1, CAMK2A, H3-3A, SMAD3, BAG4, EDNRB, CHEK2, KPNA2, CDC7, TRIOBP, CTSD, OPRL1, HSPA5, RHOB, CYP27A1, FBXO31, TFAP4, FGFR4, BTG2, ABCB1, S1PR1, NR0B2, MNAT1, ALDH1A1, IRF7, CDT1
Column: 41598_2022_22505_MOESM3_ESM.xlsx-SIGNOR_node_table-Label
Caption: the binary causal relationships among ATS-related DEGs36, multiple key nodes were disclosed (Supplementary Table **S2**)  Supplementary Table 2

Paper: PMC9613769
